Source: Rummagene, which extracts columns of genes from supplementary tables. Genes are given as human symbols even where the study used another organism, and not in the table's order.

Genes (69): UBL3 KRT16 PAGE1 CNP MAGEC1 FAS SLC45A3 OTC SNTB2 ANKLE2 TSPAN10 PRX TPO TFPI2 VWF MRC1 CREM ZNF597 CHEK1 CEBPE GAST KCTD17 FBN1 PKLR PAPPA CFH IAPP DMD PLVAP MBL2 HCRTR1 NOS3 ACP3 MFAP5 ITGA2B F13A1 TYR PPY RIMBP3 SFTPB FGF1 HHATL THSD7A TNNT2 KLK3 HBG2 ELANE PTHLH OPRM1 CTAG1A APOA1 SLC12A1 ITGA8 FRMPD3 CTAG1B MLANA IL2RA TG CDKN2A SELE TNNT3 PLXNB3 AMOTL1 SELP DMC1 GCG CCDC22 INS EMB
Column: msb200993-s4.xls-Sheet1-Gene_Name
Caption: Supplementary Table S4

Paper: PMC2824494
